Paper: PMC5814169
Gene lists read by software from the paper's tables and supplementary files (Rummagene). Names were converted to human gene symbols, whatever the organism studied; row order is not kept.

Column: oncotarget-09-5716.nxml--Name
Caption: acid. This motif was derived from the protein sequence of the transcriptional co-activator protein TORC**1**  Bioinformatic predictions of SIK substratesCell junction/cytoskeletonPAR3SIPA1CTNND2SSH1CGNABLIM1RACGAP1PSD3Ion channelsCACNA1SPIEZO1/FAM38ALRRC8CCHRNDSignal transductionPTH1RRAF1GAB1TSC2USP8MetabolismGYS1Transcription-chromatin remodelingSRFRBL2NELFEEP300HDAC4HDAC5HDAC7A
Genes (23): TSC2 LRRC8C CACNA1S HDAC7 RBL2 ABLIM1 PTH1R PSD3 CTNND2 HDAC5 HDAC4 GYS1 GAB1 RACGAP1 USP8 SRF NELFE RAF1 CHRND SSH1 CGN SIPA1 EP300
